Paper: PMC9811638
Source: Rummagene, which extracts columns of genes from supplementary tables. Genes are given as human symbols even where the study used another organism, and not in the table's order.

Column: Supplementary_Data9.xlsx-Top_Significant-Table_SVIII_Top_mutation_significance_genes_across_various_ethnicities
Caption: MutSig [Table SVII: MutSig scores for genes in the African-American and Hispanic sample and **Table SVIII**]  Supporting Data
Genes (88): A2ML1, ALDH6A1, ANAPC15, ANTKMT, ARHGAP45, ARID1B, ATG12, ATXN1, BHLHE22, BMP2K, C11orf86, C16orf78, CDKL4, CHIC1, CLEC17A, CMTM5, CNPY1, CTU2, DAZL, DENND4B, EFHC1, EIF1AX, EPHB6, F5, FAM131C, G6PD, GKAP1, GOLGA2, GP6, GPRC6A, GPX1, H4C16, HBB, HOATZ, IFNA8, KMT5A, KRT76, LCE2B, LZIC, MAGED2, MAGEF1, MED15, MEF2A, MTHFR, MZT2B, NANOS3, NEBL, NOP10, NOX4, OR2A5, OR5AC2, OR5I1, OR5K4, OR6C3, OR6P1, OR8D4, PABPC1, PAPSS2, PEX3, PFN2, PGPEP1L, PPP1R11, PPP1R36, PRSS1, RAI1, RBM24, RBMS3, ROM1, RPL14, RPS21, SERPINI2, SFXN5, SIMC1, SIRPB1, SIRT4, SLC25A34, SYCN, TCF15, TIPRL, TMIE, TNFSF9, TPP1, TRAPPC8, TSC22D1, UBE2D2, UTS2B, ZBTB42, ZNF717

Column: Supplementary_Data9.xlsx-Top_Significant-Unnamed_1
Caption: MutSig [Table SVII: MutSig scores for genes in the African-American and Hispanic sample and **Table SVIII**]  Supporting Data
Genes (54): ACSF2, ASPN, ATXN1, BHLHE22, C20orf202, C4orf51, CDC27, CDON, CHIC1, CLCN7, CLEC11A, CMTM5, CXXC4, DCAKD, DLX6, EIF1AX, EMP3, F5, FAM32A, FXYD1, GAA, GLRA3, GLTP, GPRC6A, GSTO2, HOXA1, ICAM5, IZUMO2, JOSD1, KHDC3L, KMT5A, LCE2B, MEF2A, MTHFR, NAP1L3, NDUFA7, NECAB1, NUDT15, OR14I1, OR2A12, POU4F2, PPCDC, PRSS1, RPL6, SERINC4, SPARC, SPINK8, ST8SIA2, STAP2, SYNC, THAP11, TM2D1, USF3, ZNF384

Column: Supplementary_Data9.xlsx-Top_Significant-Unnamed_2
Caption: MutSig [Table SVII: MutSig scores for genes in the African-American and Hispanic sample and **Table SVIII**]  Supporting Data
Genes (220): ACTG1, ACTRT1, ACVR2A, ADGRD1, ADGRE2, AFTPH, AKT1, ALDH9A1, ALG14, APEX2, ARID1A, ARL6IP5, ASTL, ATF4, BAG4, BCOR, BLK, BNIP3L, BRCA1, BTBD1, BTF3, C8G, CA11, CALR3, CBX1, CCDC69, CCDC91, CCNK, CDH1, CDKL2, CDKN1A, CFP, CHEK2, CHRD, CHRNA10, COPG2, CRABP1, CRYBA1, CRYL1, CSF3, DCUN1D4, DEFB132, DENND11, DGAT2, DHRS9, DIPK1A, DLG1, DLGAP1, DRAM1, EDAR, EDDM3A, EFCAB3, EMC9, EP300, ESX1, FAHD2A, FAM90A1, FANK1, FBXW7, FGF6, FMNL3, GAP43, GATA3, GBE1, GIMAP8, GJA10, GPS2, GTF2F2, H2AC14, H2AC15, H2BC14, H3C2, H4C12, H4C4, HACL2, HDIP1, HNRNPH3, HOMER2, HOXC6, HPD, IAPP, IFIT2, IFNA2, IGFALS, ITGA6, KCNJ15, KCTD8, KHDC1L, KIF4A, KLF7, KLHL12, KLHL28, KMT2C, KRT222, LASP1, LCA5L, LCE2A, LCMT2, LRAT, LRCH3, LRRC45, LSR, LYSMD3, MAFF, MAGEA11, MAP2K4, MAP3K1, MCU, MDP1, MRPL45, MSX1, MUC4, MXD3, NAA10, NAALADL2, NAPA, NDUFS5, NOPCHAP1, NPAS4, NRIP1, NT5DC3, NUP54, OR11G2, OR2T1, OR4D10, OR4X2, OR7A10, P2RY13, PCGF6, PDE1C, PGLYRP3, PIK3CA, PIK3R1, PIWIL1, PLEKHF1, PLK2, PMP2, PNCK, PNMA8A, POLE3, PPP1R14A, PQBP1, PRB3, PRDX6, PRKAA1, PRM1, PROCR, PRPF38B, PSG8, PTCHD3, PTEN, PTGES3, PVALB, RAB42, RAD21, RAP2A, RARG, RASGRF1, RBBP9, RBMS1, RBP2, REC8, RFX5, RHPN1, RIN3, RNF148, RNF185, RNF8, RPAP2, RPL22, RPL37A, RUNX1, SAV1, SCN5A, SDC1, SEC16B, SH2D1A, SLC25A27, SLC27A4, SLC6A14, SLCO1B3, SNX12, SPAM1, SPANXN2, SPPL3, SPRR2B, SQSTM1, SRSF12, SSX1, SUCO, SULT1C3, SYDE1, SYP, TAB3, TAFA4, TAS2R19, TAS2R31, TBX20, TCL1B, TEKTL1, TFR2, TGFB3, TMEM144, TMEM192, TMEM220, TNFRSF10D, TP53, TSNARE1, TUFT1, UBE2G1, VAMP1, VAMP5, VCX, VMP1, WAS, WNK3, YPEL2, ZBTB11, ZC2HC1A, ZFYVE16

Column: Supplementary_Data9.xlsx-Top_Significant-Unnamed_3
Caption: MutSig [Table SVII: MutSig scores for genes in the African-American and Hispanic sample and **Table SVIII**]  Supporting Data
Genes (528): ACP6, ACTL6B, ACTRT3, ADAP1, ADCY9, ADGRB2, ADSS2, AGPAT2, AKIP1, AMELX, ANKH, ANKRD37, ANXA9, AP4M1, AP4S1, APOBEC1, APOC2, APOC4, AQP2, ARB2A, ARF1, ARL6IP6, ARMC7, ART1, ASPDH, ATP6AP2, ATP6V1D, ATP6V1G2, ATPAF1, AUH, BANF1, BCL9, BDH2, BID, BIK, BLOC1S1, BMP2, BPHL, BRD7, BSX, BTG3, C16orf90, C17orf78, C1QTNF1, C22orf23, C2CD4D, C2orf81, C5orf15, CA14, CACNG8, CALU, CAMK2N2, CARD16, CARNS1, CASP6, CAVIN1, CBFB, CCDC154, CCDC9B, CD99, CDC37, CDH1, CDH26, CDRT15, CEACAM8, CELA2A, CEP41, CERS6, CFAP47, CFAP96, CFLAR, CHAC2, CHAD, CHADL, CHAT, CHCHD2, CHRNA10, CIAO1, CIB1, CIBAR2, CKM, CLIC1, CLMP, CMBL, CMSS1, CNFN, CNGB3, COA1, COX6A2, COX7B, COX7B2, CRIPTO, CRISP3, CRYAA, CST5, CT47B1, CTAGE9, CTF1, CTR9, CTRC, CTSG, CTSL, CTXN3, CUTA, CXCL9, CYB561A3, CYTH2, DACT2, DAGLB, DBNDD2, DCDC1, DCUN1D1, DECR2, DEFB116, DENND2C, DHRSX, DHX29, DLG3, DLK2, DNAH14, DNAJB5, DNAJB7, DNAJC12, DNAJC18, DOC2A, DOHH, DPH3, DRC10, DRC8, DRICH1, DUSP19, EBP, EFCAB5, EIF2B2, EIF4E1B, ELFN1, ELFN2, ELOB, ELOF1, ELOVL3, EMC4, ENDOG, EPS15, ESRRA, ETV2, EVI2B, FAAP24, FAM186A, FAM20B, FAM25A, FAM8A1, FBXO32, FBXO48, FGF1, FOXA1, FOXI1, GALM, GARIN5A, GATA3, GCH1, GDF2, GET1, GGTLC1, GLYATL3, GMFB, GNL3L, GNMT, GNRH2, GPATCH11, GPR137C, GPR3, GPR32, GPR35, GPRIN2, GPS2, GRB7, GRM1, GRPEL2, GRPR, GSTO2, GSX2, GUCA1C, GUCY2C, H1-5, H2BW2, H3C6, H3C8, HADH, HBP1, HEATR5B, HIRIP3, HMGN3, HOOK1, HOXA6, HOXA7, HSPB6, IFNA10, IFNA6, IGDCC3, IGF1, IGFBP4, IGLL5, IL10RB, IL15, IL22, IL25, IL9R, INPP5A, INS-IGF2, IPO8, IQCF1, IQCK, ISOC1, ITIH6, IZUMO1, JOSD2, KCNIP4, KCTD5, KHDC1, KHDRBS2, KIF22, KLF11, KLF7, KLK1, KLK12, KLRC1, KPLCE, KPNA3, KPNA7, KRT24, KRT9, KRTAP5-5, KRTAP9-3, LANCL3, LBH, LCMT1, LCN10, LENG1, LGALS12, LIN7C, LIX1L, LMCD1, LOXHD1, LPGAT1, LPP, LRMDA, LSMEM1, LSMEM2, LTC4S, LURAP1L, LY6D, LY6G6D, LYZL2, LYZL4, MACROD2, MAGEB1, MAL, MAL2, MAP3K1, MAPDA, MCHR1, MDGA1, MED14, MED27, MMP13, MMP9, MORC1, MPZ, MRPL16, MRPS17, MRPS18A, MRPS24, MS4A1, MSANTD3, MSMB, MSRB1, MT1G, MTPN, MYDGF, MYL6B, NAA15, NALCN, NAPA, NAXE, NDUFV2, NECAP1, NFKBID, NGFR, NIPAL4, NKX6-2, NMT1, NNAT, NNMT, NOB1, NOC2L, NOP10, NPNT, NRAS, NUDT1, NXPH1, OGDHL, OPN3, OPN4, OR10A5, OR1K1, OR51I2, OR56A3, OR5AR1, OR5M8, OR7D2, OR9G1, OSBPL8, OSCAR, P2RY13, PABPC4L, PAEP, PALM3, PARP12, PATL2, PCP2, PDK2, PEX3, PGPEP1L, PIK3CA, PIRT, PKM, PLAAT2, PLAAT4, PLCXD1, PLSCR2, PMCH, PNPLA7, POLR3A, POTEC, POU4F2, PPIL1, PPP1R3B, PPP1R9A, PPP2R3B, PRDX2, PRDX6, PROZ, PRR21, PRR29, PRR7, PRSS1, PRSS21, PRSS27, PSAT1, PSMC3, PTBP1, PTEN, PTP4A2, PTTG1, PWWP2A, QSER1, QTGAL, QTRT1, RAB27B, RAB39B, RABL2B, RAD9A, RALA, RAPSN, RASSF4, RBMS2, RBP2, REEP3, REPS1, RETREG3, RFLNA, RFXANK, RGPD3, RGS4, RGS5, RHOC, RNF125, RNF215, RPA2, RPL12, RPS5, RPS6, RSPH9, S100A4, S100A8, SAA1, SAP25, SAXO4, SCAMP3, SCGB3A1, SCN2B, SCN7A, SEC23B, SERP2, SERPINF1, SERTAD2, SFXN4, SGF29, SH2D1A, SH2D1B, SH2D4B, SH3BGRL2, SHISA9, SHISAL2A, SKIC8, SLC12A6, SLC25A47, SLC25A53, SLC25A6, SLC5A7, SLC66A3, SLC7A6OS, SLC9C1, SLFN13, SLIT2, SNAI3, SNAP29, SNF8, SNRNP40, SNURF, SPACA7, SPAG11A, SPATA17, SPATA32, SPCS1, SPDEF, SPINT4, SPOCK3, SPSB1, SPTSSB, SRP14, SRSF1, SRXN1, SSTR4, SSX7, ST8SIA5, STUM, SULT1B1, SUN5, SVOP, SWSAP1, SYNE4, SYT14, TAAR9, TANGO2, TBC1D16, TBC1D21, TCEAL3, TCF7L1, TEAD3, TFAP2A, TIAL1, TIGD2, TMBIM6, TMEM126B, TMEM14A, TMEM150C, TMEM169, TMEM178A, TMEM223, TMEM270, TMEM35A, TMEM45B, TMEM9B, TMIE, TMSB15A, TNFRSF10A, TNFRSF6B, TNP2, TOMM34, TOR3A, TP53, TPPP3, TRAPPC9, TREM1, TRIM54, TRIM77, TRPM8, TSLIG1, TSPAN7, TTBK2, TUBB3, TXN2, TXNRD3, TYW3, U2SURP, UBA5, UBE2D1, UBE2D4, UBE2V2, UBE2W, UBE3C, UBL5, UBR2, UCK1, UPP1, UQCC1, UQCR10, URB2, UROD, UROS, USF1, UTS2, VAMP2, VAMP5, VCX, VPS39, VPS53, WDR44, WDR82, WNT1, WSCD2, WWTR1, YIPF2, YKT6, ZBED2, ZBED5, ZBTB26, ZBTB8B, ZFAND2A, ZMPSTE24, ZMYND19, ZNF185, ZNF576, ZNF665, ZNF732, ZNF805, ZSWIM8

Column: ol-25-02-13637.nxml--Symbol
Caption: genes, we included variants with dbSNP ids while comparing the tumor with matched normal (**Table III**)  Breast cancer and DNA damage response-related genetic variantsGene symbolBRCA2BRCA1RAD51BXRCC3BARD1RAD52B, HispanicHELQPALB2
Genes (10): AKT3, ARID1B, EIF1AX, KDM6A, KMT2C, MUC16, MUC4, PABPC1, SGK1, ZNF384

Column: ol-25-02-13637.nxml--A_African-American
Genes (8): BARD1, BRCA1, BRCA2, HELQ, PALB2, RAD51B, RAD52, XRCC3

Column: Supplementary_Data3.xlsx-Census_allWed_Feb_2_16_10_34_2-Table_SII_COSMIC_Census_Genes
Caption: from the African-American and 52 in the Hispanic cohorts overlap with the CGC lists (**Table SII**)  Supporting Data
Genes (726): A1CF, ABI1, ABL1, ABL2, ACKR3, ACSL3, ACSL6, ACVR1, ACVR2A, AFDN, AFF1, AFF3, AFF4, AKAP9, AKT1, AKT2, AKT3, ALDH2, ALK, AMER1, ANK1, APC, APOBEC3B, AR, ARAF, ARHGAP26, ARHGAP35, ARHGAP5, ARHGEF10, ARHGEF10L, ARHGEF12, ARID1A, ARID1B, ARID2, ARNT, ASPSCR1, ASXL1, ASXL2, ATF1, ATIC, ATM, ATP1A1, ATP2B3, ATR, ATRX, AXIN1, AXIN2, B2M, BAP1, BARD1, BAX, BAZ1A, BCL10, BCL11A, BCL11B, BCL2, BCL2L12, BCL3, BCL6, BCL7A, BCL9, BCL9L, BCLAF1, BCOR, BCORL1, BCR, BIRC3, BIRC6, BLM, BMP5, BMPR1A, BRAF, BRCA1, BRCA2, BRD3, BRD4, BRIP1, BTG1, BTG2, BTK, BUB1B, CACNA1D, CALR, CAMTA1, CANT1, CARD11, CARS1, CASP3, CASP8, CASP9, CBFA2T3, CBFB, CBL, CBLB, CBLC, CCDC6, CCNB1IP1, CCNC, CCND1, CCND2, CCND3, CCNE1, CCR4, CCR7, CD209, CD274, CD28, CD74, CD79A, CD79B, CDC73, CDH1, CDH10, CDH11, CDH17, CDK12, CDK4, CDK6, CDKN1A, CDKN1B, CDKN2A, CDKN2C, CDX2, CEBPA, CEP43, CEP89, CHCHD7, CHD2, CHD4, CHEK2, CHIC2, CHST11, CIC, CIITA, CLIP1, CLP1, CLTC, CLTCL1, CNBD1, CNBP, CNOT3, CNTNAP2, CNTRL, COL1A1, COL2A1, COL3A1, COX6C, CPEB3, CREB1, CREB3L1, CREB3L2, CREBBP, CRLF2, CRNKL1, CRTC1, CRTC3, CSF1R, CSF3R, CSMD3, CTCF, CTNNA2, CTNNB1, CTNND1, CTNND2, CUL3, CUX1, CXCR4, CYLD, CYP2C8, CYSLTR2, DAXX, DCAF12L2, DCC, DCTN1, DDB2, DDIT3, DDR2, DDX10, DDX3X, DDX5, DDX6, DEK, DGCR8, DICER1, DNAJB1, DNM2, DNMT3A, DROSHA, EBF1, ECT2L, EED, EGFR, EIF1AX, EIF3E, EIF4A2, ELF3, ELF4, ELK4, ELL, ELN, EML4, EP300, EPAS1, EPHA3, EPHA7, EPS15, ERBB2, ERBB3, ERBB4, ERC1, ERCC2, ERCC3, ERCC4, ERCC5, ERG, ESR1, ETNK1, ETV1, ETV4, ETV5, ETV6, EWSR1, EXT1, EXT2, EZH2, EZR, FAM131B, FAM135B, FAM47C, FANCA, FANCC, FANCD2, FANCE, FANCF, FANCG, FAS, FAT1, FAT3, FAT4, FBLN2, FBXO11, FBXW7, FCGR2B, FCRL4, FEN1, FES, FEV, FGFR1, FGFR2, FGFR3, FGFR4, FH, FHIT, FIP1L1, FKBP9, FLCN, FLI1, FLNA, FLT3, FLT4, FNBP1, FOXA1, FOXL2, FOXO1, FOXO3, FOXO4, FOXP1, FOXR1, FSTL3, FUBP1, FUS, GAS7, GATA1, GATA2, GATA3, GLI1, GMPS, GNA11, GNAQ, GNAS, GOLGA5, GOPC, GPC3, GPC5, GPHN, GRIN2A, GRM3, H3-3A, H3-3B, H3C2, H4C9, HERPUD1, HEY1, HIF1A, HIP1, HLA-A, HLF, HMGA1, HMGA2, HNF1A, HNRNPA2B1, HOOK3, HOXA11, HOXA13, HOXA9, HOXC11, HOXC13, HOXD11, HOXD13, HRAS, HSP90AA1, HSP90AB1, ID3, IDH1, IDH2, IGF2BP2, IGH, IGK, IGL, IKBKB, IKZF1, IKZF3, IL2, IL21R, IL6ST, IL7R, IRF4, IRS4, ISX, ITGAV, ITK, JAK1, JAK2, JAK3, JAZF1, JUN, KAT6A, KAT6B, KAT7, KCNJ5, KDM5A, KDM5C, KDM6A, KDR, KDSR, KEAP1, KIAA1549, KIF5B, KIT, KLF4, KLF6, KLK2, KMT2A, KMT2C, KMT2D, KNL1, KNSTRN, KRAS, KTN1, LARP4B, LASP1, LATS1, LATS2, LCK, LCP1, LEF1, LEPROTL1, LHFPL6, LIFR, LMNA, LMO1, LMO2, LPP, LRIG3, LRP1B, LSM14A, LYL1, LYN, LZTR1, MACC1, MAF, MAFB, MALT1, MAML2, MAP2K1, MAP2K2, MAP2K4, MAP3K1, MAP3K13, MAPK1, MAX, MB21D2, MDM2, MDM4, MECOM, MED12, MEN1, MET, MGMT, MITF, MLF1, MLH1, MLLT1, MLLT10, MLLT11, MLLT3, MLLT6, MN1, MNX1, MPL, MRTFA, MSH2, MSH6, MSI2, MSN, MTCP1, MTOR, MUC1, MUC16, MUC4, MUTYH, MYB, MYC, MYCL, MYCN, MYD88, MYH11, MYH9, MYO5A, MYOD1, N4BP2, NAB2, NACA, NBEA, NBN, NCKIPSD, NCOA1, NCOA2, NCOA4, NCOR1, NCOR2, NDRG1, NF1, NF2, NFATC2, NFE2L2, NFIB, NFKB2, NFKBIE, NIN, NKX2-1, NONO, NOTCH1, NOTCH2, NPM1, NR4A3, NRAS, NRG1, NSD1, NSD2, NSD3, NT5C2, NTHL1, NTRK1, NTRK3, NUMA1, NUP214, NUP98, NUTM1, NUTM2B, NUTM2D, OLIG2, OMD, P2RY8, PABPC1, PAFAH1B2, PALB2, PATZ1, PAX3, PAX5, PAX7, PAX8, PBRM1, PBX1, PCBP1, PCM1, PDCD1LG2, PDE4DIP, PDGFB, PDGFRA, PDGFRB, PER1, PHF6, PHOX2B, PICALM, PIERCE2, PIK3CA, PIK3CB, PIK3R1, PIM1, PLAG1, PLCG1, PML, PMS1, PMS2, POLD1, POLE, POLG, POLQ, POT1, POU2AF1, POU5F1, PPARG, PPFIBP1, PPM1D, PPP2R1A, PPP6C, PRCC, PRDM1, PRDM16, PRDM2, PREX2, PRF1, PRKACA, PRKAR1A, PRKCB, PRPF40B, PRRX1, PRSS27, PSIP1, PTCH1, PTEN, PTK6, PTPN11, PTPN13, PTPN6, PTPRB, PTPRC, PTPRD, PTPRK, PTPRT, PWWP2A, QKI, RABEP1, RAC1, RAD17, RAD21, RAD51B, RAF1, RALGDS, RANBP2, RAP1GDS1, RARA, RB1, RBM10, RBM15, RECQL4, REL, RET, RFWD3, RGPD3, RGS7, RHOA, RHOH, RMI2, RNF213, RNF43, ROBO2, ROS1, RPL10, RPL22, RPL5, RPN1, RSPO2, RSPO3, RTEL1, RUNX1, RUNX1T1, S100A7, SALL4, SBDS, SDC4, SDHA, SDHAF2, SDHB, SDHC, SDHD, SERPINB3, SET, SETBP1, SETD1B, SETD2, SETDB1, SF3B1, SFPQ, SFRP4, SGK1, SH2B3, SH3GL1, SHTN1, SIRPA, SIX1, SIX2, SKI, SLC34A2, SLC45A3, SMAD2, SMAD3, SMAD4, SMARCA4, SMARCB1, SMARCD1, SMARCE1, SMC1A, SMO, SND1, SNX29, SOCS1, SOX2, SOX21, SPECC1, SPEN, SPOP, SRC, SRGAP3, SRSF2, SRSF3, SS18, SS18L1, SSX1, SSX2, SSX4, STAG1, STAG2, STAT3, STAT5B, STAT6, STIL, STK11, STRN, SUFU, SUZ12, SYK, TAF15, TAL1, TAL2, TBL1XR1, TBX3, TBXT, TCEA1, TCF12, TCF3, TCF7L2, TCL1A, TEC, TENT5C, TERT, TET1, TET2, TFE3, TFEB, TFG, TFPT, TFRC, TGFBR2, THRAP3, TLX1, TLX3, TMEM127, TMPRSS2, TMSB4X, TNC, TNFAIP3, TNFRSF14, TNFRSF17, TOP1, TP53, TP63, TPM3, TPM4, TPR, TRA, TRAF7, TRB, TRD, TRIM24, TRIM27, TRIM33, TRIP11, TRRAP, TSC1, TSC2, TSHR, U2AF1, UBR5, USP44, USP6, USP8, USP9X, VAV1, VHL, VTI1A, WAS, WDCP, WIF1, WNK2, WRN, WT1, WWTR1, XPA, XPC, XPO1, YWHAE, ZBTB16, ZCCHC8, ZEB1, ZFHX3, ZMYM2, ZMYM3, ZNF331, ZNF384, ZNF429, ZNF479, ZNF521, ZNRF3, ZRSR2

Column: Supplementary_Data3.xlsx-AA_COSMIC-Table_SII_COSMIC_Census_Genes
Caption: from the African-American and 52 in the Hispanic cohorts overlap with the CGC lists (**Table SII**)  Supporting Data
Genes (47): A1CF, AKT3, ARHGAP26, ARID1A, ARID1B, CARD11, CDH17, CDKN2A, CTNNA2, EIF1AX, ELN, EML4, EPHA3, ERBB4, FLT4, FOXP1, IDH1, KAT6B, KDM5A, KDM5C, KDM6A, KEAP1, KIT, KMT2A, MLH1, MLLT3, MUC16, MYH11, NOTCH1, PABPC1, POLG, RGS7, SDHB, SETD1B, SH2B3, SMO, SPEN, TLX3, TRIM33, UBR5, USP6, WT1, XPC, ZFHX3, ZNF384, ZNF429, ZNF479

Column: Supplementary_Data3.xlsx-Hispanic_COSMIC-Table_SII_COSMIC_Census_Genes
Caption: from the African-American and 52 in the Hispanic cohorts overlap with the CGC lists (**Table SII**)  Supporting Data
Genes (52): A1CF, AFF3, AKAP9, ARID1B, BCL11A, BRAF, CDH1, CHD2, CIC, CNTRL, CREBBP, CSMD3, DCAF12L2, DICER1, EGFR, EIF1AX, ERBB2, ERBB4, FBXW7, FLNA, GLI1, GMPS, GRIN2A, IDH2, KAT7, KDM6A, KMT2C, MED12, MLLT10, MUC16, MUC4, MYO5A, NUP214, NUTM1, PCM1, PER1, PIK3CB, PIM1, PTEN, PTK6, PTPN13, PTPRC, PTPRD, SGK1, SHTN1, SMAD3, TPR, TSC2, ZEB1, ZFHX3, ZNF384, ZRSR2

Column: Supplementary_Data7.xlsx-AA_Low_vs_High_DFS-Table_SVI_Differentially_mutated_genes_in_patients_grouped_by_high_or_low_DFS_median_split
Caption: Hispanic patients had F5 and MTHFR more frequently mutated along with SETD8 and PRSS1 (**Table SVI**)  Supporting Data
Genes (27): A2ML1, ARID1B, BMP2K, CDC27, DNAH10, EPHB6, F5, G6PD, GPRC6A, HTT, HYDIN, KMT5A, MAGEF1, MEF2A, MTHFR, MUC16, MUC3A, NOTCH4, OR4Q3, PABPC1, PRSS1, RAI1, SIMC1, TG, TMIE, TSC22D1, ZNF717

Column: Supplementary_Data7.xlsx-Hisp_Low_vs_high_DFS-Table_SVI_Differentially_mutated_genes_in_patients_grouped_by_high_or_low_DFS_median_split
Caption: Hispanic patients had F5 and MTHFR more frequently mutated along with SETD8 and PRSS1 (**Table SVI**)  Supporting Data
Genes (5): F5, KMT5A, MTHFR, PRSS1, USF3
